Gene lists read by software from the paper's tables and supplementary files (Rummagene). Names were converted to human gene symbols, whatever the organism studied; row order is not kept.

Genes (1739): CXCL2, ENTPD6, LGALS9, GREM1, RSPO4, PRSS22, DNASE1L2, VCAN, ADAMTS19, CGB1, TTC9B, IFNE, HMGB2, SPAG11B, NPNT, IL13, MXRA7, PRG2, VEGFA, IFNA1, XCL2, COL3A1, OTOS, NAXE, SCGB1D1, IL36B, CSF2, CBLN4, PATE3, C1QTNF9B, CCDC126, COL20A1, LGALS1, CTRB1, CSN2, NPPC, FAM3A, CTHRC1, CST1, MMP20, EYS, ADA2, NRP1, TGM2, PRAP1, LOXL3, IL11, DPP7, DEFB107B, PGLYRP1, TINAG, LYG2, LEFTY2, GZMM, TFRC, INS-IGF2, IGFBP2, PRSS58, CPB2, GKN1, PEBP4, ERFE, IGFBP4, BPIFB2, CCL27, REG4, C14orf93, CCN1, SCUBE3, PLA2G2E, PTH, A2ML1, HAMP, MIF, SPP2, CXCL5, SEMA3G, LTA, ANG, ITGBL1, COL6A5, ABO, PGF, MMP11, VWA2, KLK12, FLT3LG, C9, OTOR, DRAXIN, CELA2A, IL17A, NHLRC3, ITLN1, ANGPT2, RSPRY1, ADGRB1, APOD, C4A, SCGB2A1, RARRES2, VWC2, APOH, FGF1, PROZ, RLN3, CPA3, CEMIP, LY6K, MAN2B2, RNASE13, SFRP5, LIPH, WFDC5, ARSK, CHRD, C4BPA, LOX, LPA, RTBDN, MMRN1, GPLD1, ST6GAL1, WNT10B, EFEMP2, SLURP2, ADAMTS3, NTN1, DEFB129, ANGPTL2, BMP1, VWDE, C6, FGF3, VGF, IFNA2, NT5DC3, ZP4, MBL2, MSMB, SFTPD, PCOLCE2, OMD, GZMH, FBLN2, B2M, ADM5, ZPBP2, UCN3, TNN, NPFF, CD14, TMEFF2, GC, CA6, COL16A1, PCSK9, SMR3A, ADAMTS6, CYTL1, THSD4, DHRS11, LIPC, WNT1, SEMA3D, ITM2B, SFTPB, DEFB1, OLFML2A, GDF6, PLGLB1, ANKDD1A, ADM2, CCL22, AFM, RBP4, INHBB, NRN1L, ASPN, PLG, PLAU, PSG6, SPINK4, WNT2B, CCL5, CCL13, NECTIN4, WFIKKN2, EGFLAM, SDC4, GDF1, IGFBP7, F11, IFNG, ACRV1, HTRA4, PILRA, SLIT1, TAC1, DEFA5, CTRL, GH1, IFNAR2, THPO, C1orf56, AGT, RNLS, NXPE3, BPIFA1, SOST, SPON2, SRPX2, CBLIF, AMELX, VASH2, BMP4, IL16, SST, CCL23, PRSS38, SBSN, GATD1, C1QL1, GDF11, CPA5, COLEC11, COL21A1, NRTN, CTSB, EDIL3, PNLIPRP3, NPY, IGF2, CLEC18B, NRG3, PRSS54, GPR15LG, SFTA2, BRINP3, PZP, DHRS13, LDLRAD2, FLT4, C1QTNF5, TREM2, IBSP, IL17D, GDF7, MANF, BTBD17, SMR3B, COL14A1, PGA4, KLK13, CCL17, GH2, FCGBP, C1QBP, TGFA, GUCA2B, TNFAIP6, GLTPD2, HTN1, BRINP2, S100A13, MET, IFNA6, APOL1, DHH, TCN2, CFHR5, BTC, POMC, CRB1, BDNF, SERPINF2, VASH1, WNT9B, TPSAB1, ABHD15, PDGFRL, IGFL3, ESM1, DEFB108B, NMS, PLA2G10, FGF10, EGFL8, TLL1, CCL16, CHAD, TCN1, EMID1, KL, ACP3, LAMC1, ENPP2, CSN3, CXADR, MEGF6, SLIT3, KLK8, C8B, ANXA2, EREG, CLCF1, PRL, CD40LG, TNFRSF1B, NRP2, SPOCK3, WNT4, TGFB1, C5orf46, BGLAP, CSF3, DEFB105A, FAM24A, PXDN, CFD, COL2A1, IGFBP3, NTN5, PLA2G1B, PI3, FNDC7, SERPINC1, BPIFB4, INHA, SOSTDC1, FLT1, ANGPT1, CPQ, OLFML3, CXCL1, XYLT1, F3, QPCT, PCOLCE, ANGPTL7, IFNA21, COL9A1, COL4A1, ADAMTS17, OXT, TNFRSF11B, AMH, C1QTNF3, IL18BP, WNT7A, PAMR1, ATRN, TECTB, QSOX1, PRTN3, HSPG2, CCL20, BPIFB3, FGF8, CETP, ISG15, SERPINA11, FBLN1, DEFA1, SPAG11A, SELENOP, PCDHA10, PSG4, LYZL2, IGFBP6, PDYN, NTF4, IL10, HDGF, ANGPTL8, CRISPLD1, TEK, KLK3, GHR, GZMK, HMCN2, APOA2, GASK1A, ADAMTS9, MMP1, LECT2, GNRH1, ELANE, LAMA2, FOLR1, GP2, ANGPTL3, COCH, PON3, C1S, IL23A, RPTN, AADACL2, MUC7, CD40, PSG3, OGN, GPX3, KLK15, OTOGL, ADM, HHIP, BSPH1, ADAM12, WFDC11, F7, CALCB, DEFB114, MMP16, RSPO1, CELA1, C4BPB, ENPP3, TFF3, SPACA7, HPSE, IL4R, PNLIPRP1, FDCSP, SERPINA6, SHE, LCN1, IFNA13, MFAP2, FGF4, PRSS35, WNT2, PRSS37, GHRH, TMPRSS11E, C1QTNF12, HTRA1, PLA2G3, BPIFB6, ADAMTS4, PCSK6, PGA5, TAC4, DMP1, C1RL, REG3G, SAA1, TNFRSF25, ITIH2, ARSI, TNF, F10, GUCA2A, KNG1, TINAGL1, CGB8, LRRC17, PSG5, CELA3A, EPO, RLN2, CRIPTO, PODNL1, IL24, PRSS36, S100A8, CCER2, MASP1, EGFL6, RNASE4, NENF, ACR, PPY, WNT7B, COL6A1, LAMB2, KLK7, CLPSL1, IL34, ARTN, IL22RA2, NPTX2, CPAMD8, CXCL17, SECTM1, FAP, PLA2G12A, CKLF, FMOD, DHRS7C, INSL3, COL4A6, CST6, HMGB1, VSTM2L, COL4A4, COL22A1, IGFL4, IL21, LOXL4, GDF5, CLEC3A, ADGRG1, MDK, CSF2RA, IFNL2, PAPPA2, CD55, THSD7A, STATH, NTN3, AHSG, SPINK7, CPZ, RNASE3, ADAMTSL3, KLKB1, WFDC2, FAM177A1, TNXB, ALKAL2, DPT, INHBC, MFAP4, SERPINA12, TNFSF12, FGA, KCP, GLB1L, CHI3L1, IAPP, MMP3, CHSY1, FGF5, PRLH, MATN1, MISFA, DKK4, COL5A2, CGB2, CA11, APOO, LTBP1, LBP, FUCA2, FAM20A, EDN1, SFRP4, LACRT, SCT, COL7A1, CTRC, SEMA3E, SSC5D, TUFT1, FGF18, CD5L, RGMA, LAMA3, ENPP1, HHIPL1, SPINK8, SPINK9, AGRP, DEFB131B, CGREF1, IFNB1, NPVF, NXPH3, TIMP2, C5, PRSS53, EFNA4, PI15, BMP5, B3GAT1, SCGB1C2, CCN4, MMP8, TNR, BMP6, UTS2B, PAM, NPPB, SLITRK1, IL19, CHRDL1, APOC2, GDF10, OLFML2B, WNT3A, RNASE10, CST4, PIBF1, PLA2G2C, PIP, CA10, WNT8A, PDGFD, CFB, DEFB118, CCN5, ALKAL1, KLK5, UTS2, DHRSX, PKDCC, NICOL1, GZMA, WNT6, PLA2G2D, NGF, PRG3, PLAT, IL36A, RNASE2, VSTM2A, DEFB127, NTN4, NOTUM, INSL4, HAPLN3, TREM1, TPSB2, MMP9, TSHB, HABP2, IL17B, TGFB3, PRSS51, INHBA, PRB3, COL1A2, PCYOX1L, CNTN2, FETUB, WFDC12, DEFB105B, LIPF, SCGB2A2, COL11A2, MMP21, HTN3, DCN, OTOL1, SERPING1, TIMP1, HCRT, OPTC, IL1RN, TWSG1, SFTPC, SHBG, GAL, NID2, CFHR3, COL15A1, DEFB110, ACAN, PSG8, WNT5B, ERVMER34-1, SCRG1, IGLL1, NOG, TECTA, ERVH48-1, C10orf95, SERPIND1, SERPINA9, SPATA20, COL24A1, CFHR1, PLA2G2A, CILP, ITIH6, CREG1, LRP8, SPP1, CPA6, GPX6, AMY2B, PRR4, LUM, IL31, DNASE1L3, WNT5A, BMP2, DIPK2A, PSG2, KERA, TNFSF11, SERPINE3, MMP7, PRSS48, C1QTNF4, SCGB1D4, SERPINF1, ITIH5, ANGPTL1, DEFB104B, SCG5, CARTPT, EDN3, FREM3, OOSP2, VASN, AVP, MPEG1, SCUBE1, DEFB121, PGLYRP4, GLIPR1L1, ADAMTS1, CMA1, HPR, RAET1G, OOSP4A, RNASE11, SERPINA3, SPX, DEFB125, SEMA3F, CRTAC1, CHRDL2, SCGB1C1, OLFML1, WFDC9, MATN3, CRTAP, OTOG, OPRPN, AZGP1, IDE, GRN, IFNA16, CCL4L2, CATSPERG, IL32, SCG2, CXCL13, SPACA5, PAPLN, PLTP, WNT9A, OSM, MST1, LOXL2, CSF1, BMP8A, CPA4, PRSS33, PRSS23, MUC4, LIF, PRG4, PSORS1C2, DKK3, POSTN, GFOD2, CCK, NAPSA, LTBP4, FGF9, COL18A1, FCRL5, CCDC3, CNBD1, CCL3, LILRA2, IL4, C6orf58, GPX7, BMP7, C6orf120, SFTPA1, ORM2, XCL1, PDGFA, GAS6, C1QL2, GALP, WNT3, GLDN, FUT6, SCN1B, IFNA17, FSTL1, SOD3, NUCB1, CCL18, HTRA3, NELL2, PRADC1, PI16, PPIB, EDDM13, VWF, GKN2, DEFB136, PON1, BMP10, NXPE4, RNPEP, OLFM2, AEBP1, EFNA1, THNSL2, WNT16, FGF19, C1QL3, CCL3L3, GZMB, CSHL1, APOC4, CALCA, ADAM9, LAIR2, ECRG4, FNDC1, PCSK2, NPPA, MUC5B, TRH, C1QC, EMC10, FGFR2, EPPIN, BPIFB1, LY6G5C, PODN, EMILIN2, IGLON5, COL1A1, MMP26, OBP2A, AGRN, KLK11, LAMB1, ADCK1, APOA1, FGFBP1, CLU, IFI35, APELA, TXNDC16, AMELY, FASLG, SERPINI1, IZUMO4, EQTN, CORT, C7, PF4, C17orf67, RNASE6, SRGN, IHH, ODAPH, OIT3, UCN2, LY96, GPHB5, CT55, TMPRSS2, CYB5D2, TNFSF15, FGF20, NDP, EGFR, DSPP, PTHLH, SPOCK1, SSC4D, PRSS16, IL15RA, ANGPT4, METRN, AIMP1, ADAMTS5, TGFBI, TAFA4, IL6, FGF17, NOTCH2NLA, DEFB107A, DEFB104A, IL7, SMIM31, CST9L, IL6R, DEFB115, PRSS1, OOSP3, LIPI, LYZL4, TG, HGF, COMP, FGF23, INS, NOTCH2NLB, SERPINA5, SPINK6, IL3, ABI3BP, APOC1, COL19A1, FGFR3, LCN6, KLK2, C4B, CAMP, FGG, KLK9, PCDHA1, ZG16, ITIH3, CCDC70, MZB1, CCL15, ADAMTS16, DKKL1, S100A9, LALBA, VWC2L, SLPI, S100A4, TGFBR3, GAST, RNASE7, GLB1L2, TFPI, ALB, THBS4, MUC1, C1QTNF7, PRSS3, LEP, BCAN, CLPS, SPINT3, ENHO, COLEC10, PDGFB, OC90, CCDC80, OLFM1, DEFB126, IFNW1, RETNLB, LIPK, CST2, RNASE9, CGA, PLA2G7, HP, PCDH12, CGB5, IL33R, PAEP, TFF2, NPB, FGFBP2, CST9, CPXM1, AMY1C, EGFL7, NRG2, PSG7, C15orf61, METRNL, IL17C, CXCL16, PRELP, SRPX, AOC3, ADCYAP1, VWA1, ERBB3, CPB1, PRSS57, ADAMTS15, DEFA3, CLPSL2, LYZL1, EBI3, SPINK1, ADGRF1, CCL2, WIF1, CGB7, IL1R1, ADAMTS7, CLEC19A, SPOCK2, HYAL3, CST5, CLCA1, SEMG1, REG1A, WNT8B, CBLN2, PLA2G5, PCSK5, SFRP1, SERPINA1, GFOD1, CHL1, WFDC13, SERPINI2, TGFB2, GLT1D1, HHIPL2, RBP3, TAFA1, MUC16, TREML4, COL17A1, EPCIP, SPARCL1, AMY2A, PTK7, DEFB131A, DMBT1, PATE4, CELA3B, IL22, APP, ACE, SVBP, PROK2, GNRH2, CLEC18C, AMN, WFDC8, CFC1B, APOB, C1QTNF6, DKK1, AGGF1, EFEMP1, MMP19, CLUL1, APOC3, INHBE, LAMC3, HPSE2, MATN4, SPINK13, XYLT2, CCDC134, LTF, CDCP2, WFDC10B, PGC, COL27A1, CTSD, CBLN1, FGF6, WFDC10A, SMPDL3A, CRHBP, TLL2, COL5A3, DEFB113, SBSPON, TSPEAR, INSL5, VIP, FN1, SEMG2, PVR, FGL1, FREY1, FGL2, CFP, C8G, R3HDML, IGF1, HAPLN1, CEACAM16, C1QA, DEFB106B, SIGLEC6, COL28A1, AKR1B10, CNDP1, CLEC18A, CRP, IL6ST, MISO1, SPACA5B, PF4V1, EDA, FCMR, IL36G, TIMP4, LPO, FOLR2, ART5, CD6, ADAMTS2, WDR25, COL9A3, TNFRSF1A, VWA5B1, PRB4, LIPN, SFTPA2, PROC, LCN2, ERAP1, PRSS12, SCUBE2, WFDC3, KLK10, COL5A1, EPDR1, PRB2, SLIT2, SCG3, SPMIP8, NBL1, TNFSF14, IL1A, TULP2, SERPINB1, LCN8, IL11RA, SMPD1, CST3, KLK6, LTBP2, OLFM4, FREM1, ORM1, GRP, FGF16, GDF9, NCAM1, TEX101, ARSJ, CP, NELL1, CTRB2, DAND5, DEFB103B, MUC20, CXCL9, SPINK5, KLK1, CD163, DEFB132, SDC1, LGI2, CCL4, DHRS4L2, OSTN, IL27, SIRPD, MYDGF, BLTP2, ADAMDEC1, SERPINA7, NECTIN1, MFGE8, MUC5AC, SCGB1A1, VMO1, NMU, SPACA3, AMTN, BPI, TTR, GNLY, DEFB128, SPON1, LGI4, PATE2, BPIFA3, DEFB135, ISM1, MYOC, FCN3, TF, LYPD6, VEGFD, LYZL6, WFIKKN1, FBN2, APOF, APOA4, CDSN, LGI3, GSN, FSTL5, AMY1A, IFNA7, NPC2, LYPD8, PROK1, MMP24, TAFA5, SNED1, SLAMF1, EDN2, PDCD1LG2, LY6G5B, NPS, HSD11B1L, ZBED3, C2orf66, HLA-E, IFNA8, LRCOL1, KRT10, NXPH4, SAA4, DEFB116, ERAP2, LCN10, COL4A3, PCSK1, CUTA, MATN2, SCPEP1, CFC1, WFDC6, NDNF, SORL1, CSH1, APOA5, C1QTNF8, PTX4, FAM20C, RELN, CDNF, OLFM3, BMP15, IGFBP1, ZP2, RSPO2, MMP13, FST, ELN, MFAP5, COL4A5, ANXA1, HPX, IMPG2, LCN15, PTPRS, HAPLN2, F5, DEFB106A, LCN9, FSTL4, EDDM3B, FGFBP3, PTN, MAMDC2, COL11A1, LPL, STC1, CCL8, VWA7, CEL, SAA2, VWCE, CST7, CRISPLD2, PLA1A, TOR2A, COL6A2, MMP2, FCN2, SERPINA10, IL38, ALCAM, COL6A6, NODAL, CCN6, ADGRE3, FOLR3, LIPG, PRSS27, HHLA1, NRCAM, F9, FSTL3, MSTN, SERPINE2, IGFL2, AOAH, CFI, DEFA1B, VWA3A, LAMC2, SERPINE1, CLEC3B, CFHR4, FGB, FCER2, PCSK1N, LY86, DEFB130B, EPGN, ENTPD5, LTBP3, MSMP, LAMB4, PGA3, ISM2, C1QTNF9, TNFSF13, MUC6, RNASET2, PNOC, SEMA3A, INSL6, CNMD, ADAMTS14, CRISP3, C3, CCL26, DEFA4, JCHAIN, GPX5, NRG1, FAM3B, KAZALD1, PRSS2, LGI1, IL12B, LGALS3BP, IMPG1, S100A12, HAPLN4, VEGFC, IGSF10, SLURP1, FSHB, PRB1, ADIPOQ, METTL24, PTH2, FAM180A, TAC3, DEFB4B, FRZB, MXRA5, TBL2, CCL14, ANGPTL5, ZP3, CCL24, DEFB103A, PNLIP, NPIPB7, IFNA5, TMPRSS4, PTX3, COL26A1, APOL4, BMP3, PGLYRP2, COPA, C1QL4, FBN3, HRG, F2, IFNA14, PATE1, NPTX1, RNASE12, ADAMTSL5, CCBE1, DEFB4A, CCL19, PLA2R1, ADAMTSL2, BCHE, THBS1, RNASE1, MUCL1, IL26, BTD, SMOC2, OVCH2, KLK4, MTCL2, SCGB3A1, ACP7, ANOS1, C6orf15, FCGR3B, ADAMTSL1, PYY, DEFB124, ITLN2, TAFA3, PSG1, CPA2, C2, IGFBPL1, HBEGF, PLAC9, CXCL12, FBLN5, HGFAC, NID1, IL1B, COL12A1, MMP28, NMI, PIGR, ELSPBP1, VEGFB, BGN, CD160, TFF1, UCMA, PMCH, C1orf54, QRFP, DIPK2B, C22orf15, IGFALS, MMP12, CXCL10, LOC102724971, IL18, ADAM28, VTN, APOE, FAM180B, AMBN, KRTDAP, CCL1, CGB3, RS1, SPESP1, TNFSF10, PTGDS, A2M, SPINT4, ITIH1, IL25, OVGP1, IL37, WFDC1, OBP2B, SFRP2, MLN, CST11, MEP1B, TNC, MIA, FBN1, LCAT, CFHR2, VSTM1, DCD, CHADL, IL17F, ADAMTS8, KIAA0319, NUCB2, PLGLB2, PENK, APOM, C16orf89, CSN1S1, LEAP2, FCGR3A, DEFB130A, EMILIN1, GDF2, STC2, SCGB2B2, S100A7, ENAM, OOSP4B, CCL21, CST8, GPHA2, GDF15, LOXL1, ADAMTS12, FGF21, KLK14, FGF2, LILRA5, SPINK14, CFH, NXPH2, ECM1, LCN12, PLA2G12B, IFNA4, OAF, CER1, IL40, GDNF, LEFTY1, SPARC, ADAMTS20, THEM6, AZU1, IL17RA, ANGPTL6, AGER, CX3CL1, F12, DEFA6, CCL11, PTPRZ1, ACRBP, CD44, MMP17, C1QTNF2, FKRP, SMOC1, PAPPA, FTCDNL1, CRH, PINLYP, FAM3C, NETO1, THBS2, PGLYRP3, DPP4, CES5A, MMP10, NAMPT, CLEC11A, DEFB123, IFNK, PSG11, CPXM2, PPIA, CSTL1, ENDOU, BMPER, NOTCH2NLC, ASIP, ADAMTSL4, TFPI2, ZP1, DEFB119, AOC1, KISS1, ZPBP, PRXL2A, SMPDL3B, JAM3, ASGR1, AMY1B, FGF7, CXCL3, NCAN, ULBP2, WNT10A, PCDHA6, OTOA, LHB, IL12A, GIP, HMSD, EDDM3A, TNFSF13B, F8, MEPE, LAMB3, PSPN, NTS, TIMP3, IGLL5, APCS, CRISP2, UCN, RLN1, TSLP, PRH2, BMP8B, ENDOD1, IL36RN, COL6A3, EMILIN3, CPN2, HMCN1, FBLN7, LYG1, CELA2B, LAMA5, C2orf69, C1QB, NTF3, MGAT4A, SERPINA4, IL1RAP, CPN1, IFNA10, HYAL1, APLN, CXCL14, GCG, ADAMTS10, PSG9, NMB, NRG4, MASP2, PDGFC, LYZ, FGF22, DKK2, ACE2, F13B, DNASE1, COL8A2, CCN2, C8A, PLAC1, OVCH1, AFP, IL20, CSH2, THBS3, ANGPTL4, SPINK2, TSKU, SPINT1, ADAMTS13, CXCL11, IL1R2, LRG1, FCN1, CRLF1, SEMA3B, CES4A, CILP2, MGP, CCN3, COL8A1, CR1L, CHI3L2, BPIFC, FAM3D, GPI, IL33, IL5, LAMA4, SCGB1D2, SCGB3A2, IL2, CCL25, REG1B, NXPH1, MAPT, IFNL1, SEMA3C, CREG2, REN, ISLR, TNFRSF18, PRSS8, CHIT1, COL4A2, DMKN, GHRL, LAD1, COL10A1, COLQ, SMIM20, RSPO3, ITIH4, IGIP, MMP25, WNT11, LGALS3, PROS1, RETN, CXCL8, LUZP2, ART4, IFNL3, IGFBP5, VIT, GREM2, PSAPL1, SOFU1, CXCL6, REG3A, HLA-G, FAS, F13A1, C1QTNF1, GFER, BPIFA2, DEFB134, SFN, IL9, C18orf54, ADAM23, PPBP, IL4I1, IGFL1, MMRN2, PON2, CRHR2, LIPM, NPW, LAMA1, CBLN3, ZG16B, CRISP1, ADGRE5, ARSF, GDF3, PM20D1, ECM2, VSTM4, TNFRSF6B, COL9A2, PRR27, UMOD, EPPIN-WFDC6, EPYC, IL15, CTF1, CCL7, RNASE8, ADAMTS18, CCL28, CPA1, AMBP, PLOD3, MUC13
Column: DataSheet_1.xlsx-HPA-A1BG
Caption: the Human Protein Atlas (HPA) database (30) and the UniProt database (GO:0005576) (31), respectively (**Supplementary Data 1**)  Click here for additional data file

Genes (155): PSMB9, HPD, ARHGDIB, CCR1, MS4A6A, PLA1A, C3AR1, CXCR4, GIMAP4, GBP2, ISG15, LY96, EIF2AK2, CYP27B1, CD14, EVI2B, SRGN, COL3A1, IFI6, RTP4, TMEM140, FKBP5, HTR2B, MS4A4A, EVI2A, CXCL10, LTF, NMI, PTPRC, IFI35, COL1A2, IL10RA, XAF1, APOH, DOCK2, RPS4Y1, NPY1R, ALB, DDX60, TCF4, RIGI, PYCARD, APOBEC3A, HLA-DPB1, CX3CR1, STAT1, LAPTM5, HLA-DQA1, ITGB2, IFIT1, EGR1, HLA-DMB, CTSS, LPAR6, HLA-DPA1, GDF15, PLG, MAFF, LYN, FOSB, TYROBP, IRF9, KLK1, IFI44, FGL2, GBP1, IFIT3, HCLS1, LUM, DEFB1, OAS2, POSTN, IFITM1, CSTA, CASP1, RGCC, HLA-B, CD52, TNFAIP8, FCER1G, HLA-DRB1, UBD, LY86, PDK4, JCHAIN, CRYAA, LYZ, HERC6, A2M, MX2, SIK1, RSAD2, PLAC8, GADD45B, OAS3, HBB, HCK, SLC22A8, UBE2L6, HBA2, CXCL14, IFI16, SAMSN1, C1QA, COL4A2, ATF3, IFIH1, DUSP1, CD36, CD48, COL6A3, IFI27, CYBB, NCF2, TRIM22, IFIT2, CD53, IRF7, C1QB, CPVL, TGFBI, PARP12, GMFG, IFI44L, HLA-DQB1, IFI30, TLR2, OAS1, HLA-DRA, NNMT, PCK1, VSIG4, PECAM1, COL4A1, HERC5, HLA-DMA, RNASE6, UMOD, GLIPR1, CFB, CD163, ISG20, LCP1, PLSCR1, SP110, EMP3, MX1, RNASE1, IFITM3, G6PC1, GSTA1, FOS, PDGFRA, IGSF6, EPHX1
Column: DataSheet_2.xlsx-Sheet1-Gene
Caption: Click here for additional data file

Genes (19): LYZ, CD14, RNASE6, COL4A2, ALB, COL3A1, NMI, C1QB, CFB, C1QA, COL1A2, KLK1, TGFBI, GDF15, LY86, LY96, UMOD, FGL2, COL6A3
Column: fimmu-13-915784.nxml--Gene_symbol
Caption: 6C, D . The detailed gene information of top 10 EP-DEGs is exhibited in **Table 2**  The top 10 EP-DEGs ranked by MCC and Degree method using the CytoHubba plug-in via CytoscapeALBA2MLUMTGFBIC1QBCD14C1QALYZPOSTNCOL1A2

Genes (10): C1QA, COL4A1, COL1A2, COL4A2, LUM, TGFBI, COL3A1, C1QB, POSTN, COL6A3
Column: fimmu-13-915784.nxml--MCC

Genes (10): CD14, C1QB, COL1A2, POSTN, LYZ, A2M, TGFBI, C1QA, ALB, LUM
Column: fimmu-13-915784.nxml--Degree

Genes (34): NMI, COL1A2, COL4A2, GDF15, C1QB, LY86, A2M, FGL2, CXCL10, CFB, SRGN, ALB, RNASE6, COL4A1, LUM, APOH, COL3A1, RNASE1, LYZ, UMOD, LY96, CXCL14, ISG15, COL6A3, LTF, PLG, IFI35, POSTN, CD163, TGFBI, CD14, PLA1A, KLK1, DEFB1
Column: DataSheet_3.xlsx-HPA-DEGs-C1QA
Caption: Click here for additional data file

Genes (59): COL4A2, IFI35, RNASE6, GSTA1, CD53, OAS3, PLSCR1, COL1A2, COL6A3, KLK1, PLG, CXCR4, PCK1, DOCK2, LY96, C1QB, SLC22A8, LUM, POSTN, COL4A1, PSMB9, PECAM1, CD36, TGFBI, A2M, HLA-DRB1, CXCL14, PLA1A, RNASE1, LTF, HPD, CTSS, HLA-B, LYN, UMOD, CFB, ALB, CD48, FKBP5, DEFB1, CXCL10, NMI, APOH, GDF15, SRGN, LYZ, COL3A1, ARHGDIB, ITGB2, HBB, CPVL, CD14, HLA-DRA, LY86, PTPRC, LCP1, GLIPR1, CSTA, FGL2
Column: DataSheet_3.xlsx-Uniprot-DEGs-C1QA
Caption: Click here for additional data file

Genes (33): COL6A3, POSTN, LY86, UMOD, COL3A1, COL4A1, PLA1A, DEFB1, ALB, PLG, LY96, CFB, LUM, A2M, LTF, FGL2, CD14, KLK1, LYZ, APOH, RNASE1, C1QA, CXCL14, COL1A2, TGFBI, C1QB, SRGN, GDF15, NMI, RNASE6, IFI35, COL4A2, CXCL10
Column: DataSheet_3.xlsx-EP-DEGs-Gene
Caption: Click here for additional data file

Paper: PMC9366080
